Paper: PMC2118696
Gene lists read by software from the paper's tables and supplementary files (Rummagene). Names were converted to human gene symbols, whatever the organism studied; row order is not kept.

Column: jem2042199.nxml--Unnamed_0
Caption: of markers analyzed, Th1 and Th2 cells were distinguishable by the differences listed in **Table I**  MFI values of selected markers on Th1 and Th2 subpopulationsCD4CD30CD43CD48CD49fCD54CD69CD95
Genes (8): FAS SPN CD69 ICAM1 CD48 TNFRSF8 CD4 ITGA6
